Paper: PMC6020441
Source: Rummagene, which extracts columns of genes from supplementary tables. Genes are given as human symbols even where the study used another organism, and not in the table's order.

Column: 12885_2018_Article_4573.nxml--Gene
Caption: family history of cancer, 4 pathogenic variants were identified in BRCA2, MSH6, PALB2, and STK**1**  Pathogenic variants and high probability of pathogenicity variants of uncertain significance (HiP-VUS) identified from a custom 34- or 59-gene panel and a clinical 14-gene panel in pancreatic cancer cases, unselected for family historyCustom 34-gene panel (n = 66)ATMBRCA2MSH6PALB2STK11Custom 59-gene panel (n = 147)BRCA1CHEK2MRE11ARAD50TP53Clinical 14-gene panel (n = 61)CDKN2A
Genes (11): STK11 ATM CDKN2A CHEK2 BRCA1 PALB2 BRCA2 RAD50 MSH6 MRE11 TP53

Column: 12885_2018_4573_MOESM1_ESM.xlsx-Supplemental_Table_1-Table_S1_List_of_genes_for_custom_34_and_59_gene_capture_and_inclusion_in_meta-analysis_and_standardized_incident_ratio_calculations
Caption: data from this study, HCH began systematically offering clinical panel predisposition testing beginning December 20**1**  Table S1. contains the list of the genes used in the study, as well as indicators for which pathway they belong to in subsequent analyses. Table S2. is the list of rare variants with corresponding in silico scores. Table S3. contains the total counts that were used to create Fig. 2. (XLSX 73 kb)
Genes (61): SDHB RAD51B APC PHOX2B SDHAF2 MSH6 TGFBR2 MRE11 SMARCB1 PTEN BMPR1A CDK4 SDHC BRCA1 TP53 BAP1 POLD1 SDHA BRIP1 PKHD1 RET WT1 MAX BARD1 PMS2 POT1 SMAD4 STK11 RAD50 CDH1 PRSS1 MLH3 SUFU NBN ATM RINT1 CHEK2 TCF7L2 XRCC2 MSH2 MEN1 SDHD PMS1 MLH1 CDKN2A DICER1 ALK PALB2 AXIN2 XRCC3 POLE RAD51D CTNNB1 MUTYH NF1 RAD51C FLCN VHL TMEM127 PTCH1 BRCA2
